Paper: PMC8136003
Source: Rummagene, which extracts columns of genes from supplementary tables. Genes are given as human symbols even where the study used another organism, and not in the table's order.

Column: supplemental_tables-2021_ddab125.docx-0-Gene
Caption: = 4 × 10−7; Fig. 1, Table 1, and Supplementary Material, Figs S1 and **S2**  Click here for additional data file
Genes (39): MYO3A, ELAVL4, XCR1, CCR1, LCE2D, SPON1, IFNAR2, CCR9, TMOD2, MEF2C, MYO18A, ABO, GNG12, BSX, HDAC7, UEVLD, LAMA1, ANKRD66, KCNJ8, ACR, VCX, QNG1, TNS3, HNRNPK, IL10RB, ATP5PO, CLIC5, FYCO1, NRTN, TSG101, NDUFB4, SLC6A20, RMI1, DHRS7C, LZTFL1, AHDC1, CXCR6, PCDH20, RCOR1

Column: supplemental_tables-2021_ddab125.docx-4-Gene_name; supplemental_tables-2021_ddab125.docx-6-Gene_name
Caption: = 4 × 10−7; Fig. 1, Table 1, and Supplementary Material, Figs S1 and **S2**  Click here for additional data file
Genes (11): CCR9, ABO, FYCO1, RMI1, XCR1, HNRNPK, IL10RB, CXCR6, LZTFL1, IFNAR2, SLC6A20

Column: supplemental_tables-2021_ddab125.docx-5-Gene
Caption: = 4 × 10−7; Fig. 1, Table 1, and Supplementary Material, Figs S1 and **S2**  Click here for additional data file
Genes (7): IL10RB, CXCR6, FYCO1, XCR1, ABO, IFNAR2, RMI1

Column: supplemental_tables-2021_ddab125.docx-10-Gene_Name
Caption: = 4 × 10−7; Fig. 1, Table 1, and Supplementary Material, Figs S1 and **S2**  Click here for additional data file
Genes (5): ABO, IL10RB, CXCR6, IFNAR2, CCR9
